Paper: PMC2892023
Gene lists read by software from the paper's tables and supplementary files (Rummagene). Names were converted to human gene symbols, whatever the organism studied; row order is not kept.

Column: v1.xml-Table_2-Target_Gene
Genes (7): FGFR2 TGFBR3 FLT1 GAPDH TGFBR1 KDR PDGFRB
